Source: Rummagene, which extracts columns of genes from supplementary tables. Genes are given as human symbols even where the study used another organism, and not in the table's order.

Genes (5): CFHR1 CFHR3 GAPDH IL7 ZC2HC1A
Column: cbt-13-496.nxml--Name
Caption: The sequences of the forward and reverse primers for each gene were listed in **Table 1**  Table 1. PCR primer sequencesCFHR1CFHR3C8orf70IL-7IL-7RGAPDH

Paper: PMC3364789
